Paper: PMC2965355
Gene lists read by software from the paper's tables and supplementary files (Rummagene). Names were converted to human gene symbols, whatever the organism studied; row order is not kept.

Column: v1.xml-Table_2-Candidate_gene_N_18
Genes (18): NCF2 AKR1C1 SOD2 ATG9B NOS2 MPO SOD3 AKR1A1 SOD1 NOS3 OGG1 AKR1C3 NCF4 RAC1 RAC2 NOS1 GPX1 CYBA
